Paper: PMC3582839
Gene lists read by software from the paper's tables and supplementary files (Rummagene). Names were converted to human gene symbols, whatever the organism studied; row order is not kept.

Column: v1.xml-Table_4-Unnamed_0
Genes (16): CCL7, CCL5, CXCR4, CXCL14, CXCL1, CXCL3, CCL2, CCL13, IL17RC, TNFSF18, CXCL12, TNFRSF18, CXCL2, TNFSF4, CCL24, CXCL6
